Source: Rummagene, which extracts columns of genes from supplementary tables. Genes are given as human symbols even where the study used another organism, and not in the table's order.

Genes (101): POU3F1, AURKB, OR6B3, HOXC12, HOXA10, DRP2, HOXD11, KCNK12, DCLK3, CIDEC, RFPL2, ADRB3, NKX2-3, CLDN19, LCTL, PITX2, S100B, AGR3, ATRNL1, TNNC1, SMCO3, GREM1, MMP3, TAFA4, IBSP, FOXD3, MPZ, CHRM2, PLEKHA4, CNTF, GLDC, OR6B2, TCF21, RXFP1, POU3F2, FGF4, SHOX2, LHX9, SLC25A48, GRP, TBX5, HCN1, PLEKHG7, FOXD1, CFHR4, SLC36A2, BHLHE40, CYP2W1, IL9, KLRG2, SLC6A20, KIF19, IRX2, BCL2L10, CST1, TINAG, SBSPON, GJB1, FSTL5, CCDC60, NCMAP, HOXD10, HAPLN1, OGDHL, IL17B, MIA, FGFBP2, ATP6V0D2, XAGE2, SLC5A7, ENTHD1, HOXA9, TMEM215, ANGPTL7, HOXC9, HOXA11, WT1, SHH, DHH, BIRC7, FIBCD1, LRRTM4, FAM163A, CLEC20A, PLPPR1, ADGRF1, CKMT1A, CCKAR, HOXA13, MLIP, HOXC8, ABCA13, BEND2, BRINP1, LMTK1, HOXB9, SPOCK3, SLCO1B3, POU3F3, DCDC2C, KCTD4
Column: 41598_2021_81773_MOESM2_ESM.xlsx-b-Nerve
Caption: a gene was found in > 1 tissue it was only counted once, and 87.**2**  Supplementary Information 2

Genes (100): RHBG, DLK1, PWWP3B, LUZP2, DCAF8L2, SLC32A1, OTOS, GLP1R, HOXD13, SPRR2F, NR1H4, WT1, NRK, KLHDC8A, CLEC4M, NPAP1, USP9Y, GATA4, TMSB4Y, SPRR2B, CNGB1, NWD2, ARX, RBBP8NL, ITLN2, HTR2C, CASR, ADRB3, PCDH11X, GOT1L1, HTR1E, FOXL2, EN1, ACSM3, CRYBA2, PPP4R4, CPZ, CD22, FFAR1, DCAF12L1, SIGLEC11, SIM1, BBOX1, REN, NR5A1, HOXC8, ALPP, PLA2G5, FOXL2NB, CCL26, ECEL1, GREB1, TCERG1L, SOX9, IRS4, PROK1, HTR1A, ADAMTS16, GABRA3, DDX3Y, UTF1, ISL1, EIF1AY, SSTR3, RGR, INHA, HS6ST2, SERPINA7, TCF21, UTY, FSHR, AMHR2, NXPH2, PLAC1, HOXD11, STAR, SGCZ, CLVS2, HOXC6, GLRA3, C4BPB, NLRP11, ZIC4, PTCHD1, BRS3, CRYGD, GSTA1, STXBP5L, KDM5D, RPS4Y1, WFIKKN2, XKR5, HNF4G, HOXA13, TBX5, SLC24A5, CDH3, TCF23, MAG, LHX9
Column: 41598_2021_81773_MOESM2_ESM.xlsx-b-Ovary
Caption: a gene was found in > 1 tissue it was only counted once, and 87.**2**  Supplementary Information 2

Genes (101): CDX2, VTCN1, PRSS2, GUCA1C, GJD2, HSD17B2, DPEP1, PRODH2, SERPINA6, SYCN, CTRB1, FOXA2, PTF1A, GC, CLPSL1, POU3F3, CEL, PDIA2, RNF186, BHLHA15, SPACA3, PPY, RBPJL, SCTR, PRSS3, NPHS1, GP2, KLK1, GCG, CLPS, SLC39A5, REG3A, PNLIP, F11, HABP2, GGT6, REG4, PRSS1, ISL1, OR6M1, C6, HAPLN1, MIA2, REG1B, ANKRD62, AMY1B, GATA4, CELA3B, CELA3A, CXCL17, SLC30A2, CTRC, QRFPR, CCDC198, LHFPL5, REG1A, HOXA13, CPA2, INS, SIM1, SLC30A8, PLA2G1B, SST, SLC38A5, AQP12B, PTCHD3, CPA1, SMIM31, KIRREL2, UMOD, ERP27, CPB1, NKX6-1, NKX2-3, AMY2A, CLPSL2, IL22RA1, SERPINI2, ONECUT1, HNF1A, TTR, CELA2B, IAPP, RSPO2, PDX1, AQP12A, ARL14, CTRB2, KCNK16, SPINK1, MUC6, AMY1A, CTRL, CASR, KCNJ16, FGL1, AMY1C, SLC17A4, REG3G, SHISAL2B, PNLIPRP1
Column: 41598_2021_81773_MOESM2_ESM.xlsx-b-Pancreas
Caption: a gene was found in > 1 tissue it was only counted once, and 87.**2**  Supplementary Information 2

Genes (102): CSHL1, GHRHR, PRL, PPP1R17, CSH1, VGLL1, HOXD13, POU3F4, BPIFB3, SIX6, NEUROD4, CHGB, FAM163A, C22orf42, TCF21, SIX3, TGFBR3L, PRLHR, AVPR1B, CELF3, ARHGAP36, C14orf39, NBPF4, PITX2, NR5A1, ASIC4, MMP13, DGKK, TBX20, MNX1, TSHB, HOXA13, GH2, LHB, CLRN1, PITX1, RAX, AGR3, GPR6, MFSD6L, HOXD1, INSM1, MYL10, HTN3, CGA, RBBP8NL, SLC17A6, TCP11X2, BPIFA1, ASCL1, OTOS, DRD2, CTXN3, HOXA7, POU3F3, LHX3, SIM1, UCN3, PAGE4, GPHA2, HOXD4, CACNG2, CFAP47, NGB, POU1F1, FSHB, BPIFB4, PCSK1N, RXFP2, GH1, HOXA2, POMC, UNC13A, ACTL6B, DMRTA2, SSTR5, COL2A1, GJD2, GJB7, GPR50, CRHR1, HOXD10, IRS4, UGT2A1, SPAG6, C8orf74, MC2R, PROP1, NKX2-8, CAPSL, GAL, ZSWIM2, HOXD9, GHSR, CNGA3, WT1, HOXD8, CHIA, TMEM114, IGSF1, ANKRD63, NKX2-3
Column: 41598_2021_81773_MOESM2_ESM.xlsx-b-Pituitary
Caption: a gene was found in > 1 tissue it was only counted once, and 87.**2**  Supplementary Information 2

Genes (103): EYA1, LMX1A, KRT15, POU3F3, CLVS2, GLB1L3, SP8, HOXC11, RFPL2, FAM9B, HOXA9, CCDC60, TGM4, SPDEF, CLEC3A, TMPRSS2, TUNAR, POTEH, SRD5A2, LECT2, ISL1, HOXD10, TRPM8, SIX1, UPK3A, VGLL1, SPOCK3, PABPC1L2B, OR51E2, HNF1B, SERTM2, SOX14, AGR2, EVX1, SERPINB11, FOXA1, CPNE4, PRAC1, HOXA10, AZGP1, CUX2, SEMG2, C22orf42, UTY, PABPC1L2A, DEFB132, CPA6, CWH43, ELF5, ISL2, KLK3, TBX5, HOXA11, PADI3, SLC44A4, POTEM, SMIM31, SEMG1, SLC5A8, ACP3, GATA5, CPLX3, RLN1, PAGE4, ZIC4, OPN4, ADGRF1, CDH10, MOGAT1, MSMB, LMAN1L, HOXC12, TBL1Y, EVX2, TBX4, KIAA1210, SCGB1A1, HOXD12, HOXD13, XKR5, PATE1, RPS4Y2, SALL3, HOXB13, TGM7, PRAC2, PROK1, ATP13A5, NKX2-3, WNT2, NDST4, APELA, KLK4, HOXD9, KLK2, LRRC26, CHRNA2, CST1, NPY, CYP4F8, POU3F4, HOXD11, HOXA13
Column: 41598_2021_81773_MOESM2_ESM.xlsx-b-Prostate
Caption: a gene was found in > 1 tissue it was only counted once, and 87.**2**  Supplementary Information 2

Genes (99): DCAF12L1, GJB4, KRTAP11-1, STRA8, ZIC4, B4GALNT2, LIPK, APELA, RSPO2, PLA2G2F, LCE1A, MUCL1, KCTD16, HOXB13, LCE2D, LCE6A, LGALS7B, PNPLA5, BPIFC, C14orf39, WFDC5, CYP4F8, TYRP1, PAX3, UGT2B11, RAX, CIB4, KRTAP21-2, IGFL3, POU2F3, KRT6B, FAM25G, KPLCE, SERPINB4, SACK1A, LCE2C, GATA3, LY6G6C, FOSB, QRFPR, IL37, CDX4, PNPLA1, CPA6, KRT31, SLC24A5, LCE1C, TBX5, ZIC1, SLC6A2, NPAP1, NPBWR1, PADI3, GSTA3, NLRP10, PITX2, NEU2, TYR, AADACL2, CCDC190, CARD18, MAB21L1, FGF20, UGT3A2, HOXC8, ABCA12, NKX2-3, DSC1, KCNJ18, TRPM1, ALX3, CRYBA2, SBSN, KRTAP3-2, RXFP1, KRTAP3-3, COL6A5, KRT10, HS3ST6, LRRC3B, ISL2, HTR2C, ATP12A, LIPM, KRTDAP, CDSN, UGT1A10, KRT39, HOXC12, KRT77, IL22RA2, KRT1, CHP2, KRT15, SP9, SERPINB7, PYDC1, PGLYRP3, PRAC2
Column: 41598_2021_81773_MOESM2_ESM.xlsx-b-Skin_NSES
Caption: a gene was found in > 1 tissue it was only counted once, and 87.**2**  Supplementary Information 2

Genes (100): OBP2A, ARG1, XAGE2, ZNF385B, OTOP3, HOXA13, OTOP2, CCKAR, TUNAR, HTR3A, RNASE7, RIPPLY2, PYDC1, LCE6A, NTS, LCE2A, CASP14, USH1G, COMP, EVPL, KRT2, TEX11, HOXC12, PAH, CNMD, UNC93A, DCD, CBY2, SPRR2E, OTC, PAX1, ALOX12B, EPPK1, FRMD7, DSG1, PRAC2, CA6, ZIC1, NELL2, GPR15LG, LCE2D, CLEC2A, TRIM15, ATP6V0D2, LCE2C, ZIC4, AFP, SPRR2G, EPGN, CXCL6, VGLL2, FLG, NLRP10, NR1H4, CLDN17, PNLIPRP3, TAS2R60, RAB25, LCE3E, HOXC11, MROH2A, FABP7, MIXL1, ISL2, LCE1B, EPS8L1, SPRR2B, TRIM10, SCEL, WFDC12, LCE1F, KPRP, MRGPRX3, TRIM61, HOXB13, SPTBN2, KCNJ18, IGFL2, LCE3D, FNDC9, DRGX, TBX4, SP8, CHRNA9, SIM1, GSTA3, MMP13, SCGB2A2, MAB21L1, TGM5, IGFL1, PIP, PSAPL1, PAEP, PLA2G4E, SHOX, MSMB, MMP3, BNIPL, LCE4A
Column: 41598_2021_81773_MOESM2_ESM.xlsx-b-Skin_SELL
Caption: a gene was found in > 1 tissue it was only counted once, and 87.**2**  Supplementary Information 2

Genes (102): NR1H4, TM4SF5, ZIC3, TMIGD1, HOXA9, PLA2G12B, FAM3B, PAX4, CCL25, FAM151A, GCG, SMIM31, KRT20, REG3A, SLC13A1, ATOH1, GATA5, MAB21L2, CCKAR, GUCA2A, URAD, HOXB7, OLFM4, HOXA13, DEFA6, CEACAM20, TFAP2B, FGF19, APOA4, DPEP1, CR2, HOXD11, SLC5A1, CXCL13, ITLN2, ADGRG7, FABP6, KCNJ13, SPINK4, ALPI, SULT1C3, MS4A8, MS4A10, HOXC6, TMPRSS15, FABP2, TBX10, C17orf78, VPREB3, BLK, SLC17A4, MS4A1, HSD3B1, NBPF4, FCRL4, REG1B, NKX2-3, CCR9, REG3G, ADAMDEC1, SI, SLC10A2, PHOX2B, C11orf86, CEACAM18, PHGR1, DEFA5, MTTP, SLC2A2, GSTA1, SERPINA7, HOXC9, RBP2, SP8, CXCR5, APOBEC1, HOXB8, TCL1A, CYP4F2, CLDN2, HOXB9, TM4SF20, ALDOB, SLC5A12, REG4, HOXC8, UNC93A, MALRD1, REG1A, HSD3B2, MUC17, OTC, CLCA1, SLC6A19, MEP1B, SST, POU3F4, GSTA2, HOXD13, SULT1E1, FAM216B, NTS
Column: 41598_2021_81773_MOESM2_ESM.xlsx-b-Small_Intestine
Caption: a gene was found in > 1 tissue it was only counted once, and 87.**2**  Supplementary Information 2

Genes (103): GLRB, PAK5, FCRL2, RASL11B, PTCRA, SLC6A2, POU3F3, ASIC2, SLC30A10, MYH8, THSD7B, SP5, PF4, NTSR2, PAX5, DEFA3, DACT2, RSPO2, HOXD4, EPHX4, CR2, HOXA11, KLK6, NKX2-5, DEFA4, NR5A1, CPLX3, GDPD2, APOD, RASSF10, HIGD1B, NKX6-1, CD1C, HS6ST3, RGR, CXCR5, NOX5, CXCL6, LRRN4CL, HTR2C, LRRTM4, DHRS2, HMGCLL1, BRINP3, TOX3, ST8SIA2, CD5L, CCL16, PPP1R1B, MS4A1, SNTG1, SLC5A8, ANXA13, TLX1, MLXIPL, BMP5, TBX5, DNASE1L3, ITGB8, LMAN1L, DMRT2, LRTM1, STAB2, FGF10, CCL14, NKX2-3, NKAIN1, NKX2-8, DNAH8, KCNK2, FAM9C, RNF128, ITGAD, IRX1, KIR2DL4, CD79A, HOXC8, HOXD10, SALL3, OR5AK2, ISL1, DYNAP, C12orf42, CXCL13, OPN4, HOXA13, OR2AJ1, NFE2, GPRIN2, GSDMC, MSI1, WT1, DCAF12L1, LMX1A, C2orf72, LRRC38, CD19, FADS6, ADAMTS19, CKMT1A, HCN1, TCF23, PIWIL1
Column: 41598_2021_81773_MOESM2_ESM.xlsx-b-Spleen
Caption: a gene was found in > 1 tissue it was only counted once, and 87.**2**  Supplementary Information 2

Genes (102): GC, SST, CYP2C18, GKN1, CAPN9, CLEC3A, TMEM238L, CLIC6, FBP2, PGA3, ATP4B, PLCZ1, DCAF12L1, LGSN, UGT1A6, SPINK1, FRMD1, CTSE, PSAPL1, LGALS9B, HOXD13, SLC9A4, CLDN18, PGA4, CCKAR, TFF2, HOXD10, ISL1, HNF1A, RASSF10, PDX1, UCN3, CCKBR, SCTR, PSCA, PITX1, TFAP2B, SMIM11, KCNJ4, MUCL3, AGR2, FOXE3, FOXA2, BARX1, MUC5AC, GLP1R, LIPF, PGC, AKR1B10, TM4SF5, NKX6-1, VSIG1, MSMB, TRPA1, KCNE2, TBX5, MMP1, QRFPR, HOXA13, MINAR2, PDILT, GATA4, GHRL, MMP10, CHIA, ATP4A, B3GNT6, GKN2, NR0B2, PDIA2, MIA2, TAFA4, SLC5A5, ERN2, ADAMTS19, TFF1, C7orf57, SULT1C2, UGT2B15, NKX2-3, LIPM, HOXD11, MOGAT1, S100P, TOX3, CFAP47, EGF, HS3ST4, CXCL17, SMIM22, ANXA10, HOXA11, SERPINA4, GADL1, UMOD, PGA5, AKR1B15, HOXB8, ARL14, CAPN8, MUC6, SLC26A9
Column: 41598_2021_81773_MOESM2_ESM.xlsx-b-Stomach
Caption: a gene was found in > 1 tissue it was only counted once, and 87.**2**  Supplementary Information 2

Genes (95): STMND1, DAZ2, H2BW2, ATXN3L, TRIM60, ACTL7B, DPPA2, BPIFA1, CT47B1, COX7B2, SPATA31D1, SPACA7, TFDP3, OOSP2, GOLGA6L6, PPP1R2C, MAGEA6, CT45A3, SPACA1, SPANXN3, DDI1, KRT33A, MS4A6E, RHOXF2, PAGE1, FSHR, ASB17, DCAF8L2, SEPTIN12, RNF113B, DEFB119, MAGEB3, TMEM202, C20orf173, DUSP21, SPMIP10, XAGE5, KRT26, TBX22, TPTE, POTEB3, TEX55, MAGEA1, TSGA13, SPACA3, FBXO47, BARX1, TEX13A, BANF2, C5orf47, CIMIP7, PRDM7, MAGEC1, TSPY2, PASD1, PAGE3, GAPDHS, PRAME, GOT1L1, LYZL4, SPO11, C4orf51, IZUMO3, RFPL4A, PRR23C, TUBA3C, PAGE2, TCF23, SPANXN4, CHCT1, MAGEB6B, XAGE3, STRA8, DMRTC2, MAGEB18, DNAAF6, PAPOLB, CRISP2, VCX3B, SMCP, CXorf66, OR10J1, MAGEB16, MAGEA9B, GSTT4, FATE1, GATA4, OR2J2, WFDC11, ANTXRL, MAGEA11, TBATA, ZNF679, PLCZ1, UGT1A6
Column: 41598_2021_81773_MOESM2_ESM.xlsx-b-Testis
Caption: a gene was found in > 1 tissue it was only counted once, and 87.**2**  Supplementary Information 2

Genes (102): DUOX2, SLC5A8, TBXT, ZMAT4, EPPIN, PRR15L, CRYGN, NKX2-3, PKHD1L1, KLK15, TG, PCP4, ZIC4, MUC15, KLK6, TECTB, MAB21L2, NKX6-1, CD24, SLC26A7, SMR3A, CTSE, DIO1, KLK2, HSD17B2, TBX5, PPP1R14C, GFRA4, SLC30A2, ADAMTS19, WT1, IYD, LHX8, HOXA13, ZBED2, RAG2, C1QL4, ZIC1, CRABP1, SMR3B, PAGE4, LRP2, TFF3, KLHL14, GAL3ST3, LIPG, PAX1, SULT1C2, ABCA13, INPP5J, KRT83, TCERG1L, SFTPB, AMELY, NKX2-1, HOXD13, BFSP2, LOC102724197, CCDC187, FOXE1, TMEM174, PPP1R1B, DMRT1, CLDN8, ADIG, ATP13A4, AGR3, WDR72, UGT2B11, AP1M2, SULT1E1, FOXA2, IDO2, MCIDAS, DUOXA1, BARX1, OGDHL, BPIFA2, ZNF804B, ISL1, TPO, SCGB2A1, TSHR, RD3, TBX22, KCNJ16, POU3F3, SLC26A4, FNDC1, CDH16, RBBP8NL, GGTLC1, CLDN3, PAX8, RLBP1, CST4, MIOX, CWH43, NKX2-8, HNF4G, OTOS, DUOXA2
Column: 41598_2021_81773_MOESM2_ESM.xlsx-b-Thyroid
Caption: a gene was found in > 1 tissue it was only counted once, and 87.**2**  Supplementary Information 2

Genes (101): NKX2-3, SERTM2, CNN1, HOXA13, UNC13C, SCGN, HOXD10, SLC7A3, CPXM1, USH1G, HOXD13, KCNB2, ADAMTS19, FRMD7, SYT4, UTY, RXFP2, HOXC11, SALL1, GPRIN2, NPY2R, TEX15, EIF1AY, SIX1, FOXL2NB, POU3F4, PAGE4, TMEM125, AGTR2, PRLR, ITLN2, ARX, RIT2, SHISAL2B, HOXD9, RPS4Y1, USP9Y, ADGRA1, HOXA6, MFAP5, ZCCHC12, SPHKAP, SMIM43, AQP4, DPP6, GATA5, SHISAL1, SHANK2, SOX2, BMP5, ISL2, INSM1, SERTM1, HOXA11, TAFA4, TCF23, WT1, RAX2, FOXF2, HOXD11, CRABP1, MINAR2, SOX9, RXFP1, GAL, ALX3, ADAM29, HOXA9, PITX2, NLGN4Y, EMX2, POU3F3, PRLHR, CTNND2, SULT4A1, PCDH11Y, XKR5, PCSK2, GABRA5, LPAR3, LINGO2, SYT6, TMSB4Y, ESR1, CASR, HOXA10, KDM5D, FAM167A, TBX5, HAPLN1, CLVS2, MMP7, CRHR1, MMP10, PTGER3, NPFFR2, RSPO1, FSTL5, DCC, FAM9B, FOXL2
Column: 41598_2021_81773_MOESM2_ESM.xlsx-b-Uterus
Caption: a gene was found in > 1 tissue it was only counted once, and 87.**2**  Supplementary Information 2

Genes (103): CXCL17, CCDC60, DPP10, SERPINB12, SULT1E1, RHCG, TMPRSS11D, HOXA11, RXFP1, CCL18, SOX11, SERPINB11, PRSS22, SIX2, FOXL2NB, GPR22, ESR1, ISL2, SPRR3, ATP6V0D2, AKR1B10, SALL3, EVX1, EVX2, OSR2, HOXD12, GREM1, PROK1, CASP14, EYA1, HOXD10, NLGN4Y, GABRA5, MTTP, ALPP, CYP2A7, HOXA13, PADI3, SACK1A, HTR2C, DUOXA2, ISL1, MAGEA10, QRFPR, TMPRSS11B, GLRA3, GPR87, HOXA9, SERPINB13, EIF1AY, PCDH11Y, HOXB7, UTY, LCE3D, COL6A5, PAX3, HS3ST6, KRT13, CALN1, FOXL2, NKX6-1, HOXB13, CSMD3, TBL1Y, DNASE2B, SPRR1B, HOXD11, TMPRSS11E, RPS4Y1, GCNT3, KRT15, ZIC4, DSG3, HOXA10, USP9Y, INSM1, SERPINB4, TMSB4Y, LRP2, CRCT1, SERTM1, ZIC1, KCNF1, CYP2A13, C1QL4, KDM5D, ERVV-1, PRAC1, WT1, SLC5A8, CEACAM7, ZFY, TMPRSS11A, AADACL4, CFC1, HOXD13, POU3F3, PAX1, SERPINB3, KRT34, PRLHR, MUC21, KCNC2
Column: 41598_2021_81773_MOESM2_ESM.xlsx-b-Vagina
Caption: a gene was found in > 1 tissue it was only counted once, and 87.**2**  Supplementary Information 2

Genes (102): SLC5A4, CHST9, KIR3DL1, PHF21B, IMPG1, TRIM58, DEFA1B, PADI4, VNN2, TMEM61, NCR1, EPHA5, FAM13C, C11orf21, CLEC6A, KIR2DL4, HEMGN, RNF148, RGS7BP, NPY2R, CRISP3, IFIT1B, SIGLEC14, HBD, SLC5A12, MEFV, AHSP, FCN1, HBM, TREML4, TCL1A, HBA2, FGFBP2, VSTM1, ALAS2, PCDHB3, BPI, FCGR3B, C1GALT1C1L, MGAM, CA1, LGALS9C, TMEM200C, IGSF5, NAALADL2, AQP9, PALM2AKAP2, HS3ST4, LIPN, RETN, CAPN9, CD40LG, TOX3, CD177, RXFP1, SLC4A1, THSD7B, FOXF2, CABP5, PRSS57, ESRRG, PGLYRP1, SAMD5, TRIM10, PCDHB13, SERPINB10, HCK, LRCH2, HBB, ORM1, S100A9, RLN3, SSTR1, GYPB, PF4, SELL, FCMR, TCL1B, CD300LB, S100A8, C8orf48, TNFRSF10C, HBA1, TRPC4, PIH1D2, DEFA1, KIR2DL3, ARG1, CXCL13, MAGEL2, HBG1, FOLR3, PF4V1, CLEC4C, CEACAM8, ALOX5AP, APLNR, LYZ, TMEM74, HBE1, TBX5, ADGRG3
Column: 41598_2021_81773_MOESM2_ESM.xlsx-b-Whole_Blood
Caption: a gene was found in > 1 tissue it was only counted once, and 87.**2**  Supplementary Information 2

Genes (1518): CACNA1I, MAGEC3, ALB, FOXD1, MNX1, SLC2A2, LPL, CIB3, CRYM, PTX4, XIRP2, IL22RA2, GSTA1, SLC5A7, LAMP3, HS3ST6, PNLIPRP1, CRYGD, HJV, B4GALNT2, USP26, DYNLT5, ASB15, SLC46A2, UGT1A8, CAPN6, TNFSF15, RBP1, SCEL, MEIOB, CHGA, DMBT1, GRM4, TMT1B, CPB2, CER1, SLC17A1, GRPR, FOXI2, SCTR, KLHL4, LRP2, CLPS, DSG3, TM4SF20, ISX, SERTM2, FXYD4, SIGLEC11, EMX2, NEUROD1, SPP2, CPA2, PAX9, MYL1, CMYA5, TOX3, FBXO47, LYZ, ERMN, CES5A, SLC5A8, HOXD12, SLC22A6, MOGAT1, CLRN1, CLNK, BCAN, GSTA3, BCL2L10, TNIP3, CARTPT, HTR1B, LCNL1, REG3G, UGT2B4, SLC5A12, PLCZ1, ACTN3, PCSK1N, SEL1L2, C4BPB, MGAT4D, CNGB1, KRT6A, LRTM2, ONECUT1, AGRP, PPY, SERPINA12, NPY2R, NETO1, LBX1, APOBEC1, PAH, RXFP1, HOXB13, LRRC31, TMEM229A, SERPINB3, AIRE, PRKCG, KLK2, HOXC5, MAGEA6, PRND, F5, CIMIP1, TNN, HOXA2, OR2L13, CCKAR, CLDN2, ISL2, ITIH3, CEACAM6, SULT1C2, SLC6A4, SCGB3A1, NAT8, SLC6A2, CLDN14, ABCG8, CST4, NTS, SIX1, ANO7, CDH12, UROC1, KCNJ13, DLK1, NXPE1, LGALS9B, MYT1, IGFL2, GPRC6A, ENPEP, SLC17A6, BHLHA15, LGALS4, GLB1L3, CXCL13, FAM9A, C1orf141, NEB, TRPC5, TCL1B, ZIC3, PTF1A, CHST4, PHACTR3, ALDH1A2, KRT1, CWH43, SPANXN1, UGT2A3, HOXB6, RHOXF1, FFAR3, NDNF, PIGR, COL11A1, ADAM7, CHRNG, RBFOX1, GRIK1, ADAM2, ASCL1, PRSS2, UPK1A, WIF1, SLC22A11, TAS2R13, HRK, ESRRB, CSN1S1, SMC1B, LRRC3B, SULT1E1, C1orf116, FCAR, HSF5, TRPV5, HDC, RORB, TNR, TMEM174, LIPF, FAM9B, BMP5, CDH3, GAL3ST3, CYP2A7, MAL2, XCL2, NMRK2, ADGRF1, CLEC3A, CELA3A, FEZF1, SERPINB13, TMEM38A, LGI1, ATP6V1B1, EN1, FRMPD2, AGXT, TH, OTOS, GLYATL1, HAPLN4, CHRND, MOG, CTSE, CNR2, CLDN8, CLPSL2, CYP2C19, DNASE1L3, UGT1A10, CRISP2, HCAR1, TM4SF5, HOXA5, DLL3, ABRA, LYPD8, SULT2A1, VPREB3, CIB4, RBP2, GSC, SLC24A2, NTSR2, SLC26A3, MAGEA9B, PAX1, PAGE4, KLHL40, ATCAY, HOXC9, MGAT4C, KCNJ4, TTC6, NKAIN1, MYL7, PGLYRP3, CLDN19, CELA2A, APOD, NR0B1, MC2R, PITX2, REG1A, PLPPR1, CCK, RPL3L, AHSG, HBD, DUOXA2, WNT6, HPX, KRT24, SBK3, HTRA4, ESR1, SLC6A5, HOXD9, CD79A, PADI3, HNF4G, GMNC, TNNT2, PAPPA2, POU4F1, A2ML1, RPS4Y1, MPP4, GATD3, CST1, PRSS3, HPD, CIMIP2C, WT1, MYPN, DRGX, INS, C10orf62, SLC26A4, TMIGD1, ASGR1, PKP1, G6PC1, AMY2A, MMP3, GCG, PRLHR, KLK3, KCNK2, AMPD1, SEC14L4, SPP1, CSMD3, SYT14, ADGRD2, PIP, HPCAL4, PRM2, KCNN1, SMIM24, RHOXF2, TEKT1, RTKN2, MYF6, CTRB1, DUSP29, ITIH1, ADGRF4, OR3A2, PRG3, TGM3, LMOD3, S100A7, VSTM2A, KLK13, SULT1C3, HNF4A, PRR32, ORM1, MRAP, SLC34A1, MMP10, MAP3K15, IYD, CLEC5A, OTC, TBX20, ADAD1, SLC25A2, C11orf86, CLDN16, AQP8, OR51E2, GPRC5D, MYH6, C1QL1, SYCP3, FAM184B, ADGRG4, SIM1, TBX4, GUCA1C, LDHAL6A, PPP4R3C, USH1C, IL1RAPL2, SEMG2, ZFP57, TRAPPC3L, SPAG6, PLCH1, CCDC60, TRPC5OS, FXYD7, EGR4, TYRP1, CPNE6, VSIG1, SPRR2F, CEACAM7, DNAJC5G, REG3A, CGA, KIR2DL1, MCCD1, MEOX1, IRX6, TBL1Y, BARHL2, DCLK3, PF4V1, GABRG1, UGT3A1, COL6A6, CASR, FADS6, FOXE1, GCNT3, DAW1, CSN3, NLRP6, NPBWR2, TFF2, RAG2, HP, MCHR2, ALLC, CLVS2, ANKRD45, WNT7A, SLITRK2, CDHR4, ASTN1, SLC5A1, GPR141, WDR49, SLC22A8, OPN4, BDKRB1, KLHL38, SPOCD1, MUC21, CAMK2N2, SI, SLC10A2, SLC28A1, MCHR1, PROK1, MRLN, NBPF6, THBS4, FER1L6, UMOD, HOXA9, AGR2, PRSS12, NWD2, LEFTY2, SERPINC1, HOXB3, RNF113B, APOA1, STOML3, MEP1A, ALDOB, MAG, TPTE2, XAGE3, OTOP3, ATP10B, GATM, SPINK4, MUC13, DRD5, ITIH2, SVOPL, ZBED2, SCGN, PRL, LRRTM3, CALB1, SPATA19, TEX11, CFHR2, HPSE2, HOXD13, VIT, TFCP2L1, FGF20, PCDH8, HRG, NRK, CDH16, HAO2, PNPLA5, TSHB, ANXA10, SSX1, PAX3, FGA, SLC13A1, SLC30A2, DLX2, NPAP1, CCN6, CTRC, SFTPA1, ITPRID1, FMR1NB, TMPRSS11B, AGXT2, RFX4, FNDC9, NEURL3, IL23R, GPRIN2, C8A, USH1G, FNDC8, ART1, CCL11, TNNI3, PDCL2, SPINK1, ACTA1, DMRT3, HOXA3, CRISP3, KCNA7, FSTL4, S100P, ACSM2B, NPHS1, PGA5, HCAR3, CA2, PVALB, SOX2, UGT2B17, PGLYRP4, SGCZ, F13B, HMGB4, UGT1A7, ADGB, LMOD2, LY6D, FFAR1, HOXA1, C4BPA, RP1, HSPB3, IRX3, CRIPTO, DEFA5, CYP24A1, CACNG6, NPTX1, SOX21, CELA1, DHRS2, TMEM213, FOXI1, GKN2, SLC15A1, KLHDC7A, IRX5, LYZL1, DCX, NOX3, CARD18, SLC36A3, SAA1, CDC20B, IGLON5, SEMA3D, SFTPD, XIRP1, SPINK2, LHX9, IGFBPL1, KERA, OTOF, SACK1B, FAM163B, LPO, CSRP3, RFLNA, HKDC1, SMTNL1, TNNC2, TUBA3C, MIOX, ATP4B, FOXN4, MMP1, NKX6-2, C10orf90, APOH, SHOX2, TMEM207, CCDC42, IRS4, SLC22A7, KLHDC7B, PSCA, TEX101, SMIM11, CSN2, CPLX2, SBK2, UBE2U, IRX1, ELAVL3, SLC17A4, CIBAR2, ANXA8, MS4A12, COL6A5, PGC, GPR152, PPDPFL, ATP1B4, KRT6C, GLRA3, H2BC11, PRR27, PRSS1, TEX15, ENO3, ZNF365, AMHR2, SLC7A10, APOA4, DMRTC2, SLC13A2, KRT32, MUC7, CEACAM20, FETUB, MMP27, VCAM1, WFIKKN2, GRK1, FCRL5, POU3F3, SULT1A3, SRD5A2, KCP, PPP1R3A, TLX1, NTN3, DUOX2, SNAP25, ADGRV1, PAGE1, CHRDL2, CAMKV, GAD1, GLYAT, PRR35, CCDC198, PKHD1, TRIM72, CETN1, GLRA2, ANKRD30B, EVX2, PIK3C2G, PLA2G12B, FABP7, ZNF280A, CNBD1, NAA11, IDO2, C7orf57, ILDR1, ATP13A4, SP8, FOXF2, EPHA10, AFM, MUCL3, DRD2, LRRC30, SLC22A2, OLFM3, TDRD5, ACMSD, PLPPR5, OLFM4, HAO1, F9, ELAVL2, NPY4R, NR5A1, FANCD2OS, ALK, SPATA3, ATP2A1, NKX3-2, SMPX, CALML5, CALML3, KLHDC8A, SCGB2A1, STAR, HAND1, DCAF12L2, SACK1A, TFAP2B, GRP, STXBP5L, OTX2, PGR, LRRC26, MYL2, SP9, CTSV, MYL11, CELA2B, SLN, EGF, SERTM1, UCN3, SOX11, GATA4, TCF21, LDLRAD1, AQP12B, VGLL2, ULBP2, ZNF648, TSHR, TCN1, GDF6, GPR88, PANX3, ANXA13, ERP27, KLK8, GJB6, TAF7L, ESYT3, KRT77, ANGPTL3, LHX2, NR1H4, F11, ABCA12, KCTD8, DMRTA2, RHBG, DPEP3, SIGLEC9, GJB1, TNNT3, KRT31, C3orf49, IAPP, PRAC2, CFAP61, BBOX1, CPA6, WNK4, PLEKHD1, BEX1, MYBPC2, CLCA4, KRT16, KCNH7, DPP6, CUX2, ATP6V0A4, RBPJL, TAC3, KLK12, NXPH1, LALBA, SELE, TCERG1L, SFTPB, PROC, LIPM, CNTN5, GRB7, ISM2, NEU4, GDA, SLC22A12, KCNJ3, ASB5, OSTN, ADAMDEC1, KLHL41, MAGEA4, CR2, KLK15, GRM7, PSAPL1, PWWP3B, CEACAM18, P2RX3, TRPM5, ALPI, ADCY2, OR5AK2, ATP6V1G3, ADRB3, SAA2, RAET1L, ADAMTS19, FOLR3, BEND4, LHFPL4, GLP2R, NKX6-1, H2BW1, SYCN, UNC5D, KCNG2, STATH, HOXA10, SLC26A9, WNT3A, FXYD2, PRDM13, CHIA, BPIFA1, ZFY, DLX1, LCN15, VGLL1, FHL3, POTEH, SLC6A20, DEFB132, SLC7A3, ITGA11, GALR3, ASB10, WDR72, GPR15, EVX1, BOLL, GRAPL, CYP2F1, TMPRSS11E, SCGB3A2, CREB3L3, HOXB9, GLRB, TMEM72, ERVMER34-1, UMODL1, SMR3B, KISS1R, NGB, PDYN, SLC9A4, KCNH5, SLC47A1, DNAJC5B, LIPG, BANF2, DMRT1, ORM2, FAM3D, TMPRSS2, FNDC7, TRIM60, GSDMC, NYAP2, IGF2BP1, IL4, SLITRK3, PRKG2, KRT5, CDH10, OVCH2, LINGO2, TMEM40, HOXD10, CNTN6, DCAF8L2, LECT2, CA1, TRIM49, TNFSF11, DMBX1, SPOCK3, ANKRD1, TNNT1, LELP1, GRM8, TREH, PRR30, C9, ERICH3, CRP, SRARP, PNMA5, CBLN4, RBMY1F, MYLK3, KLK7, FGG, CYP11B2, SCN1A, JCHAIN, ROS1, LOC102724197, OR4N4, ACTL8, CYP21A2, DPYS, B3GNT6, C1orf87, PRAC1, HEPACAM2, TRPM8, ATP6V0D2, BEST2, MMD2, WNT7B, FUT9, SLC39A5, F2, TRIM55, IL19, ALOX15, NXPH2, SOX30, POU2F3, ADH7, CAMK1G, HCN4, HSD17B6, TRIM71, EDAR, CYP11A1, ASIP, MYH13, DIPK1C, KCNJ1, RGS8, CXCL17, MS4A10, ZCCHC12, FCRLA, RBMY1E, SYTL5, MAT1A, MMP7, IL22RA1, LHFPL3, UGT1A6, KCNG1, RSPO2, HTR2C, KCNK4, SOST, TMEM151A, CEL, G6PC2, SCT, BMP10, C22orf31, CHRNE, CNTNAP4, PHF21B, CDH9, PGA4, PROKR1, CLCA1, HOXA6, BARX1, OLIG1, EFNA2, LGI3, CLUL1, CPA1, SCP2D1, HOXA4, SERPINA6, GPR52, HOXC11, HBQ1, MISP, CA6, KLRG2, PASD1, GABRG2, UGT2B7, UGT2B10, ENTPD8, EMX1, SOAT2, LPA, RXFP2, DDC, BPIFB2, UNC13C, HOXA11, PDX1, TMSB4Y, AGBL4, BIRC7, GPR158, GREM1, DYNAP, MYH11, ACTC1, STON1-GTF2A1L, CPN2, SLPI, SIM2, BCO1, AKR1B10, GABRA4, NRG3, ABCB11, SLC4A1, SYT8, MB, LHX8, GNRHR, IQANK1, ADH4, FOXH1, BAAT, FBP2, APOA2, PRAP1, TAS2R1, SDR16C5, FCRL4, MSI1, ADGRG7, NKX2-1, MEIOSIN, TEX19, MAGEA8, SLC7A9, REN, PLA2G1B, ANKS4B, MYO3B, WNT9B, TULP2, HAND2, ITGB6, IBSP, SHOX, DEFA6, ELF5, LRRC9, MOGAT3, MUC5AC, CYP1A2, MZB1, RD3L, BCAS1, MYLK2, KCNB2, FGL1, ECEL1, HOXB8, INSM1, STEAP2, FBXO40, NEFM, CFC1, FMN2, SEZ6, SLC12A1, ARPP21, SMIM31, HOXC4, BSND, SLC12A3, TRIM15, IRX4, HOXD11, ALPG, AMY2B, CXCL6, TRIM43B, SERPINA7, PPP1R27, FOXA3, DLX3, NR0B2, ANKRD18B, AMTN, HTR3B, XDH, CAPN14, C4B, KDM5D, CTXN3, FABP2, ACSM2A, TP53AIP1, SPRR1B, SCGB1A1, FOXD4L1, LBP, RS1, GP2, DNTT, PROKR2, PHGR1, POU6F2, AGMO, UGT2B15, SAA4, SST, NUTM2F, AADACL2, PCDH11X, USP9Y, OR10P1, NOX5, ERICH2, NKX2-2, CASP14, HSD17B2, RALYL, AQP6, MYOZ1, KCNJ16, REG1B, GYS2, REG4, STAC3, PRLR, PDIA2, ZP1, RBP4, GJA3, VWDE, KCNV1, SOX3, KCTD4, RASEF, SERPINB11, TBX22, C10orf67, RBMY1A1, SYT4, SFTPA2, BRINP3, MAGEA10, TECRL, CDX4, ELAVL4, SYNPR, OXT, CDX2, SALL1, TG, FAM216B, ZIC4, CTRB2, INSL6, PIANP, CTRL, JSRP1, DCAF12L1, SYT10, HS3ST3A1, LMAN1L, GHRHR, DLX5, MUC17, HCN1, DDX4, SLC3A1, CDH18, WNT1, EPHA8, CACNG1, SLC9C2, PLPP4, GADL1, MS4A15, CLEC4M, SLC36A2, NPHS2, KRT83, GARIN4, SLC5A5, MYT1L, SHD, NPPB, TRIM42, OR51E1, FRMD7, GDPD2, SERPINI2, MYRFL, NPY, ARSF, MYOG, LGSN, FABP4, ST8SIA2, RLN1, LAMB4, EPHX4, GRK7, APOC3, CPZ, C5orf46, SLC6A19, TNNC1, DPEP1, ASIC2, OGDHL, ASIC4, PNPLA3, GKN1, TFF1, KNG1, NDST4, CACNA1S, MPPED1, HSD3B2, FOXA2, CPB1, CBLN2, POTEI, SEC14L3, C8B, MUC15, C14orf39, MSMB, PDILT, IGFBP1, HAPLN1, HOXB1, SLC22A25, AGBL1, PRR4, EPS8L3, CYP2B6, LGALS7B, CCKBR, TTR, KLK4, VAX2, NKX2-5, KRT6B, TBX5, APOBEC2, PLA2G5, TPSG1, RSPH6A, SHH, RPH3A, C6orf58, HNF1A, NEU2, WNT8B, ANKRD30A, RNASE2, OBSCN, UPK3A, C11orf87, CYP4F8, CHRM1, FABP1, SMR3A, AQP2, HOXC8, MYBPC1, CTNNA2, PCP2, TJP3, TNNI2, RFPL2, NR2E1, TCEAL5, CA3, VIL1, ACY3, KLK6, CT45A5, CFAP276, TBX18, HOXC10, TTPA, GSTA2, SLC17A2, MYBPHL, KRT20, SYT5, SLC26A7, TPO, ARX, FABP6, CHP2, SPIC, URAD, NKX2-3, TCF23, EDN2, OCM, TENT5D, A1CF, NAPSA, CCDC190, BEST3, ASCL3, SIX3, NEFH, IL20RB, KIRREL2, CHRNA2, GC, HOXA13, KRT4, MYOD1, NXPE4, CXCR5, CD5L, PGA3, APOA5, STAB2, PCK1, TRPA1, FGF8, MEP1B, DRC1, HOXA7, SLC34A2, SPRR2A, NBPF4, H4C11, CYP11B1, STMN4, CRABP1, TBR1, IL1RN, GPR15LG, ISL1, SPRR2B, C18orf63, NXPE2, UPP2, TSPY10, ACTL6B, OR3A1, SPMIP9, ELANE, SLC22A14, KLHL34, CT47B1, HTR2A, KCNA1, P2RX2, KLK1, SOX14, AKNAD1, MYL4, CFHR3, HEPACAM, SERPINA4, CRHR1, CHST9, KRT13, SEMG1, NKX3-1, AMER2, PKD2L2, SMIM43, FOXL2NB, CD22, IKZF3, RYR1, CDX1, SLC6A15, OOSP2, HMGCS2, SULT4A1, NOTUM, CRYBG2, SFTPC, SPRR3, SH2D6, AQP4, KREMEN2, MYH2, RASAL1, MAGEB1, FOXR2, LTF, RHO, UPK1B, LIPJ, ACP3, LRRC38, NUPR2, FDCSP, PLEK2, RETNLB, SELP, CREG2, MCIDAS, GPR39, DIO1, MAGED4B, RIIAD1, TAFA4, B3GNT3, GHRH, MAGEC1, SNCB, EIF1AY, DCD, CCL25, RASGEF1C, SLC27A2, SELENOV, GAGE10, COMP, SPINK13, SIGLEC6, TGM4, NLGN4Y, GZMA, LRRC10, POU3F4, TMEM92, MFAP5, CIMIP2B, GABBR2, DCDC2, ZNF804B, MYF5, PHOX2B, MUC5B, SFRP5, APOF, NIBAN3, MYH7, MAGEB5, PYGM, SNTG1, PAX2, LRTM1, COX7B2, FGB, CELA3B, SLC4A9, GJD2, BOD1L2, LHFPL1, GUCA1A, CUZD1, CYP2C9, PRAMEF2, SMYD1, ITLN2, FOXL2, ZG16B, CYP8B1, DHRS7C, SLCO1B1, IL5RA, SALL3, POPDC2, GRID2, INS-IGF2, H1-7, KLHL14, GNAT3, SLC6A11, DDN, BPIFB1, CA10, GARIN3, SLC30A8, PAX6, HHLA2, GGTLC1, IL36A, SNTN, CPLX3, TSBP1, CST9L, ALPP, NKAIN4, ANKRD2, ACBD7, ATP12A, SLC17A3, OIT3, CKMT1A, PAX8, FOLR1, TMEM52B, GABRA3, MYL3, VSNL1, PRSS57, MYH1, CYP2C18, CKM, CYP17A1, DAO, GRHL2, NPFFR2, TF, CSAG1, CNGA3, LYZL4, CDH2, KRT78, FGF10, EGFL6, NLRP7, NPPA, AGR3, ADH1A, FAM3B, CLCNKA, PNLIP, VWA5B1, DEFB119, ZIC1, FOXA1, AKR1D1, PITX1, DIRAS2, CHRNA4, AMY1C, POU2AF2, MUC16, MYOC, ODAM, MBL2, ATP13A5, DSG1, DEFA3, IGFN1, MYBPH
Column: 41598_2021_81773_MOESM3_ESM.xlsx-a-Gene
Caption: To test the stability of SHAP values, we identified the top 10**3**  Supplementary Information 3

Paper: PMC7846764 (part 3 of 4)
